Source: Rummagene, which extracts columns of genes from supplementary tables. Genes are given as human symbols even where the study used another organism, and not in the table's order.

Genes (9): BAG6 C2 C3 C4A C5 C6 C6orf47 PLEKHM1 PRB3
Column: 41598_2018_23972_MOESM1_ESM.docx-3-Trajectory_Name; 41598_2018_23972_MOESM1_ESM.docx-3-of_Na
Caption: energy of the crystal-like ion configurations and equilibrium configurations observed in MD simulations (Fig. **S1**)  Supplementary information

Paper: PMC5890290
